Paper: PMC4521145
Gene lists read by software from the paper's tables and supplementary files (Rummagene). Names were converted to human gene symbols, whatever the organism studied; row order is not kept.

Column: srep12620-s2.xlsx-Supplementary_Table_S4-Unnamed_9
Caption: Supplementary tables
Genes (1359): ANKRD13A, KIF13B, ARL6IP4, TMEM9, TNS3, ANKRD28, BNIP5, TNFSF10, PRDM1, PLOD1, SOCS3, MAD2L1BP, ICAM2, RNASE6, ILKAP, NFE2L2, GIGYF2, USP38, ANO10, BCL2L14, DDX17, FBXW7, PSMG3, TRIB1, SLFN13, RIOK1, LGALS9, NUP98, PDE4B, GNAI3, RIGI, PPARD, CDKN2C, RPS6KB2, DPYD, ARID5A, DGCR8, ANXA2, PTGIR, DNAJB4, FBXW4, PPA1, CMSS1, KIAA0513, VSIR, ESPN, VPS26B, NCOA3, PTPRC, TXNRD1, ATP1A1, AIF1, GMFG, GLYCTK, ZBTB22, AGXT, DAGLB, PEX14, TNFRSF10D, HEATR5A, TNF, SIT1, STK40, TRAF7, GSR, CXCL10, NARF, PRCP, SSBP2, IL15RA, ARHGAP22, RGS2, RPL11, DEF8, PSTPIP1, PLA2G2D, SSR1, LGI4, PPP2CB, LTBR, ISG20, STAT5A, BIN2, SCARB2, LYN, CHIT1, CUL1, SKAP2, GOLM2, HYOU1, GLYR1, FBXL5, PARP14, RETN, ST3GAL4, CNOT6L, PLEKHB2, LGALSL, TMLHE, ZFYVE19, WDR45B, RPL36, TDRD7, PRR22, GALM, RPS11, MX2, RPS25, HNF4A, CYB561D1, HMOX1, ATG3, PIK3IP1, FES, CAMTA2, MRPL40, ACOT13, RUVBL1, TSPO2, CAPN11, SELPLG, SLC25A44, GALC, CDHR4, HEXB, TBXAS1, ZNF655, PRR5L, GAS6, GK5, FCRLA, TRIP12, RPS10, PLEK, APOE, ARL8B, OGDH, MVP, ACKR1, ARAP3, LDLR, METTL9, TNFRSF17, CARD6, LCLAT1, AAMP, NPC1, GMPS, RPS15, DHX8, RAB31, COX8A, CHKA, CX3CR1, RNASET2, EXOSC4, BCHE, ALPL, SQOR, RUFY4, P2RY14, BLZF1, PGAP3, TNFSF13, RNF10, IFI35, EIF4G3, MTRR, RPL35, RASSF4, AQP9, MIDN, ASAP3, SSR4, DHRS4, DNAJC13, PPARGC1B, KAT2B, SIGIRR, PBX1, SLC36A1, MXI1, NUDT7, RASIP1, UBP1, TMEM256, DNAAF2, SPINK4, SOX6, NFE2L1, DAPL1, HMOX2, B3GNT5, IL13RA1, SUSD6, OLIG1, GATM, ACP2, AMMECR1, ELL3, MRAS, FOXP1, CIRSR, GLUL, RCL1, SOS2, CFAP68, STX12, NCF1, IL27, CZIB, SESN3, GAS7, OAZ1, CAMKK1, AQP1, TAP2, PIM3, SLC45A4, ANKS1A, TRAK2, ABRAXAS2, JADE1, EXOSC2, RAPGEF1, SYS1, IGF2BP2, MS4A4A, MXD4, C5AR2, RFESD, FCER1A, SLC33A2, MICALL2, GBP2, CD84, ATP5F1E, ARHGAP30, EEF1D, RELCH, ZEB2, SRC, CMC4, SAR1B, ATXN1L, STK4, IDI1, NFS1, OPA1, PLGRKT, PRF1, NRG1, PURA, SERPINF2, TP53I13, ASAH1, TBC1D14, ANXA5, MAP1A, P2RY13, SERF2, ZNF276, C8orf58, SEC24B, WIPF1, NPFF, HERPUD2, SLAMF1, FFAR2, CDC42SE1, CC2D2A, SON, JUNB, SORD, PTPN2, SLC25A37, TBC1D1, CLTC, IRF3, RSPH10B, IKBKB, STX17, LTBP1, FBXO9, ETV7, MCM10, FBXO7, PSME4, CAMP, PADI3, SLC12A7, FN3KRP, WWP1, YBX3, KDM6B, CASP1, ATAD2B, FGD2, PEX11G, PNP, BCL3, CDC16, IFI27L2, AMBRA1, IFI44, FYB2, DEFB1, PDXK, CCDC183, SLC30A7, ATP5MF, FBRS, SLC22A4, SH3BP2, MMP11, EIF5B, ANKRD9, NIN, CTSS, SERPING1, SGMS1, ITGAL, SLC71A2, RNF44, UQCRH, GALNT11, CD14, ECE1, BCL7C, ERG, SHFL, ADAP2, ATOX1, ALAS1, SMG7, TMA7, RAC1, SLAMF6, GIT2, SNRPD2, MARK2, TMSB15A, PI4KB, HSD17B10, PLCG2, IDH2, MPHOSPH9, HSF4, FABP5, RBM3, CEBPA, SOD1, ERAP1, HM13, KDM4A, ALDH3B2, LTB, C2, ITPKA, IFNGR1, SIPA1, ACOD1, FOXN2, IQSEC2, RPS8, CD27, RB1CC1, SDR42E1, KLHL25, PIK3AP1, KYNU, CD47, FKBP8, BGLAP, IGFBP2, CCL8, SNAP29, C9orf72, AP2A1, TLNRD1, RHCE, IDO1, HBE1, MFSD12, RHBDF2, RPL22L1, TSTD1, DHRS9, SETX, METTL21A, NOP53, LTBP3, THBD, GDI1, TEX261, OSBPL9, IQGAP1, CRYBA4, SLC8B1, CFP, STAT1, ALAS2, CD19, RASGRP4, RALB, PARP3, VEGFB, KEL, GK, JADE3, STAT2, CENATAC, CENPV, AKR1B1, MKRN1, GIMAP8, KPNA4, ARHGAP15, C1R, GBP4, PRAM1, PSEN1, P2RX4, CREB3L3, DENND5A, TAOK3, RPL7, DHRS11, ALDH9A1, GYPC, PIGM, CREM, SCG5, HERC6, PLA2G4A, TUBB6, CMIP, ADIPOR1, SBNO2, SPSB3, TAPT1, PRKAR1B, TRAF5, NCLN, PFKFB2, PAQR3, ARHGAP26, SLC35A4, COXFA4L3, ASPN, HIP1, TLE3, MLXIPL, CDS2, LCP2, SPHK1, TGFB3, ANKRD39, G6PD, TNFSF14, NEK6, OTOP3, ITGAM, SEMA4A, LAMP2, SNTB1, NDEL1, LRP10, GATA1, CITED2, AFTPH, OTUB2, CMTM6, ACSL3, SPNS3, ROMO1, XCR1, MCTP2, CMTR1, MGAT2, AFF4, NFKBIE, PTK2B, INO80C, RPL17, SESN2, ZNF467, CYFIP1, S100A11, IGF2R, DNAJA1, MTCH2, MAL, GAMT, TOR1B, ADGRE2, MPP1, SCD, ZNF385A, CASP4, ANXA4, CPT1A, NECAP1, TRAT1, ARL6IP5, ATF3, CCR2, MSN, GCHFR, RBBP5, TOP1, SLC2A6, PML, SLC15A2, CIC, TRIM10, RHBDD1, CARF, PTTG2, TREX1, CSTB, SFI1, EIF3K, APP, HAGH, ACP5, ST6GALNAC6, KCNK6, F13A1, TYROBP, CHRNA9, MAOA, CHST15, GRB7, UPP1, TTYH3, BNIP3L, ADA2, RIPK3, RPS7, MCL1, KCNQ5, GBE1, RPL10L, RELB, TOB1, ZNF217, CFLAR, S1PR4, SHF, VLDLR, CLMB, TAB3, IL15, FGGY, RPL34, EIF4E3, IL7R, NME4, FKBP14, ICOSLG, UBA52, SCPEP1, NCKIPSD, MUTYH, ATP6AP2, ADGRE1, RASA1, PICALM, PHKA2, SNX10, TRIM25, SLC39A1, SMAP2, ATRN, MAPK6, FCGR2B, MMP8, XKR8, NIBAN1, RSPH9, COMT, RND2, SLC22A15, SKAP1, MSRB1, C3AR1, SLC46A3, PPT2, RPL19, NUB1, KSR1, VDR, HSD11B1, HSPB2, GAPVD1, AMBN, STRIP2, FURIN, HCST, ATP5ME, ARSA, ZNF34, PTPRO, CAPN3, NCOA7, RNASE4, AKAP13, SEC23IP, NAMPT, ANG, SPI1, IFNAR2, STK17A, GZMM, C16orf96, TICAM2, H3-3B, CALHM6, MRPS25, CRIP3, SLC11A1, PODXL2, SRGAP2, DDAH1, MYO1F, ADPGK, KLF7, UBN1, ADRB2, PTPMT1, CA5B, TKT, SLC19A1, NUCKS1, RALGDS, TLR8, PPT1, RELT, GMDS, CSNK1E, PLAUR, LRRK2, PHOSPHO2, ALDH4A1, PLIN3, C1QC, KHDC1L, PSMB9, GGN, BMPR2, ANKFY1, C3, HNRNPLL, ORMDL3, KCNJ15, SEMA4D, FGR, LRRK1, PDGFA, TLR4, BCAS4, PTPA, IFIT2, TNFRSF1B, CYBRD1, SERINC5, ASB1, PDE4A, MMP25, AQP3, ACVR1B, PPP2CA, STX11, TIPARP, S100A9, ICAM4, DYSF, PTH1R, GGH, IL1RAP, GALK1, FAM209A, RHOH, FYB1, SEC24D, ARRB2, TRIM21, ANGPTL4, ACAA1, SLC25A28, GTPBP2, MUL1, ANTXR2, DOCK8, CYRIA, RPL13, SAMD9, HCRTR1, TMX4, TAPBP, KLRF1, SH3PXD2B, SYK, TRAPPC4, PHF8, ARAP2, FN1, PAX8, NBN, CSF3R, RIPK1, GM2A, RNF113A, ADGRG3, CYBB, PPP4R1, BCL2A1, CST6, MAP3K9, MS4A6E, LTB4R, ZBP1, MFNG, AP5B1, GAA, GBP5, CETN2, CSF1, PARP8, PRSS12, PRKCD, RETREG1, GALNT17, PHPT1, B4GALT5, NCF2, PNKD, HACD4, MAP1LC3A, UBA7, PPP1R14B, S100A8, RPL24, PANK3, FCHSD2, WDFY4, TRAFD1, PMS2, JOSD2, LDLRAP1, LONP2, GNG2, ABRACL, PLEKHM3, GMIP, AP4B1, MOB1B, LIMK2, JAML, GRK3, IRF2BPL, UBR1, CALCB, RPL14, ASB12, CD86, FCN2, RMND5A, RELA, DERL3, SLC12A9, WARS1, TLR6, RHOC, UBE2L6, TSPAN5, CXCR4, LPCAT2, NEU1, IQSEC1, NOCT, NICOL1, NKX3-1, CLIC5, PDE4D, SH2D3C, BICRA, CD5, LRG1, SOCS1, CMKLR1, NBEAL2, HARBI1, CD96, ARHGAP17, CDCA4, BAZ2A, EPHA1, RPS21, ABHD2, GFER, ADAM10, CCR7, LTB4R2, STXBP1, ADAM19, DECR2, CXXC5, PTPN1, ATP6V1C1, AHCYL1, LPAR6, TIMM8B, LMO2, SIKE1, NR1H3, CHST10, B3GALT4, PHF11, ETV6, SYNJ1, VNN1, IRF9, NTAN1, CA9, CSF2RB, SEC62, POGLUT3, CCDC107, HCLS1, DVL3, BOLA3, RPL38, SELENOK, IPO11, ADAP1, JCHAIN, SECISBP2, SLC35F6, SMAD9, PAQR8, PCTP, USP14, FAS, ASRGL1, ERLIN2, RUNDC3B, IL4R, SETD7, BIN3, GALNT1, PLEKHG6, USP25, PVRIG, F12, PITHD1, BCL2L15, LRRC28, TACC3, MAOB, SIRPB2, GBP6, PACSIN2, DHX58, KIF21B, TRPV2, MAP3K11, CXCR2, GNS, LCN2, BAMBI, FLVCR2, SIAH2, TMEM92, CD33, RENBP, AHSP, ODAD1, MAGED1, SLC29A3, PTPRE, CLIP4, POLR2F, STEAP4, TENT5C, RCBTB2, SNRNP25, LPGAT1, TREM1, ATP1B3, RPL30, KLHL2, CXCL16, POR, TNFAIP6, CYB5R4, HSD17B4, COP1, COX17, RPL37, VCAN, TEC, ADAR, HAVCR2, CD68, ENTPD7, ROGDI, MRPL14, S100B, NAA38, TIFA, TUBB4B, LGMN, NAGK, TSPO, CD180, RPL35A, KDM4B, NLRP3, IL18RAP, NAAA, CANT1, KPNA2, ISCA1, MFSD1, DCK, APOBR, PLEKHM1, GRB2, COX6A2, CPSF3, ADCY4, S100A12, POGLUT1, SLC25A43, PILRB, POU2AF1, AGFG1, RAB3D, FUT4, RBM33, LHPP, SMIM5, AVPI1, WDR11, CYTH4, RAB1A, LONRF1, UBL5, SOWAHD, C14orf119, GCSAM, EXOC1, CD300C, BATF2, CINP, EXT1, SOCS6, VAV1, RINL, MDK, CD28, ATP6V1H, SLC15A3, RUSC2, STK3, LAMTOR3, SYTL1, DEDD, MYD88, MCOLN2, DNPH1, LITAF, EVI2B, ACO1, MYO18A, EMILIN2, FXYD3, FAM111B, ANAPC11, CDCA7L, EZH1, GLRX5, PARP10, UROS, SLC37A2, UNC93B1, MARF1, BMX, TMEM204, CRISP3, IL12RB2, MACO1, CRISPLD2, CAST, SLC38A5, FAM111A, VCPIP1, UPF2, CTNND1, LYZ, ZNF143, LY96, MORC3, HS6ST1, MAD2L2, RAB11FIP1, ATXN7L2, GALNT3, TBC1D2, ECI2, TSPAN13, CELF2, NALF2, DDT, IGLL1, CCRL2, PSMB8, ZNF710, PSMG4, DCUN1D1, SAMHD1, SNX20, CORO2A, TYK2, PADI2, SMPDL3B, POLR1F, TASL, ILRUN, DTX3L, HSD3B7, HVCN1, TPD52, LAYN, BAIAP3, CAMK1, LIMS2, SUPT3H, GCLM, RUNDC3A, TRIM14, WDFY3, TFE3, CTNNA1, TSPYL2, BLVRB, ACVRL1, RHAG, TINAGL1, PARP9, JAK2, BMP6, ADAM9, ZDHHC3, FDXR, PPP1R10, SCARB1, TMBIM1, C9orf40, MZB1, ZDHHC5, DOCK4, DEDD2, THEMIS2, SGCA, LYSMD1, MYO9B, NUP50, SLC7A7, RPS20, FCGR1A, BAK1, GSDMD, VRK3, ITGB2, RP2, CHPT1, NCBP3, TMEM131, FCHO2, TMEM138, SERPINB8, ARAP1, IZUMO4, INTS6L, MRPL24, RPS6KA1, TIMM10B, AAMDC, GRAP, MACROD1, RNF114, TRPM2, IL21R, MNDA, UBTD2, EBI3, STARD8, MED12, ATF5, CNDP2, PLEKHO2, TNIP1, PAFAH2, USP15, RPL6, CERT1, ADAM17, EPG5, BAG3, SEMA4F, SP2, KIAA0232, CYRIB, GARIN5A, NMI, ARHGAP1, IRAG2, MLF1, FBP1, DYNLL1, IRF2, RPS28, UBE2C, REX1BD, PGS1, PIK3CG, PAK1, TCN1, STK39, CHI3L1, CKS1B, EIF1B, VAV3, RELL1, SLC4A1AP, ACP1, MX1, METRNL, PEAK3, IFI44L, TFEC, HLX, POLR2I, SPO11, MS4A7, PGK1, WWP2, CD55, EPHX3, RAP1GAP2, TRANK1, NABP1, DRC1, CLEC2B, DHDH, DAPP1, C6orf89, RNF122, SP1, ZNF346, TRIM15, RASAL2, ZDHHC14, SPINT2, TBCEL, HNRNPH2, AP3B1, CD274, DRAM1, CD226, PRXL2A, REXO2, RANBP10, BLVRA, GSE1, GABBR1, TMEM176B, CFAP53, SOD2, SH3BP5, NCKAP1L, TMEM106A, TGM2, ATP6V1A, TREML2, NCF4, MON1B, ACSL4, SDHAF2, LYPLA1, ATP5IF1, SAT2, RPS3A, CARS1, CHMP5, PARP11, MMP2, BID, FUNDC1, CARHSP1, ZCWPW1, MSL3, RFXAP, ICAM1, TRIM72, GLMP, FKBP15, INSRR, ATF6, LMAN2L, MBD6, CTSW, RRBP1, NAPSA, RAMP2, MAMSTR, WDFY1, CSNK1G1, PYY, MED16, PDCD2, SEMA7A, TOX4, FADS3, CCR5, LATS1, ARHGAP27, ARL6IP1, RPS19, PLAC8, ENDOD1, CD79B, IFIT3, PLPPR2, P2RY6, HNMT, DHX34, ITPRIP, PIK3CD, ATP6V0D1, WFDC3, RNF216, STARD3, LMNB1, PLBD1, LRCH1, KMO, STAT5B, DOT1L, LAGE3, EMC9, NPEPPS, PPP3CC, NPEPL1, NOP10, FAM20B, H1-3, PMM2, CMPK2, VAT1L, IL22RA2, INTS5, MR1, TGFBI, PHOSPHO1, VWA1, PXK, MAN2A2, SLAMF8, NOD1, TMEM127, GNPDA1, ERN1, C2orf76, VPS54, CEBPB, TFDP2, GZMB, ACSL6, ZSWIM6, PARP4, CCDC24, EAF2, SNX24, ATAD1, GABARAPL2, ARID3A, DAXX, SLC4A1, LIME1, ERCC8, TSPAN14, EIF2AK2, HSD17B7, TMEM156, USP8, FOXO1, SNX2, SLC39A8, MTF2, ZNFX1, UQCC3, RNF213, USF2, SBK1, GIMAP2, CD2, GPR108, PTPRJ, TXNL4B, CDKN3, ADPRH, LAMP1, TIMP1, AAK1, BATF3, LAP3, TCIRG1, PRKAB1, ACTR3B, RNF13, FCRL3, CDC42EP4, ARHGAP28, STAT3, DSCC1, ALDH1L2, FCER1G, PPM1M, SIPA1L1, TGM1, STBD1, TMEM39A, DGKQ, THY1, TMEM273, LAT2, ABCD1, VAT1, ZNF239, PFKFB4, C1orf162, RPS6KA2, DIAPH1, ARL11, OSM, P2RY12, LAIR1, ACER3, TMEM43, OTOP2, GIMAP4, REEP1, ELF4, SULT1A4, GAB4

Column: srep12620-s2.xlsx-Supplementary_Table_S4-Unnamed_25
Caption: Supplementary tables
Genes (20): RETN, CSTA, LCN2, DGAT1, CHIT1, F7, SMPDL3B, C21orf91, CEBPB, GMPR, MAOB, SLC28A2, PNP, S100A9, VNN1, S100A12, UBTD1, S100A8, MSRB1, BMX

Column: srep12620-s2.xlsx-Supplementary_Table_S5-gene_symbol
Caption: Supplementary tables
Genes (27): ZRANB2, PANK2, VMP1, R3HDM1, ARL10, NFYC, WDR82, CCPG1, PANK3, CHPF2, CEP104, KIAA0930, CHLSN, NSRP1, HNRNPK, MAP2K4, SMC4, RAB3GAP2, FAM114A1, HUWE1, CHM, SLU7, PDHX, RCL1, GPC1, COPZ1, DGCR8

Column: srep12620-s2.xlsx-Supplementary_Table_S6-gene_symbol
Caption: Supplementary tables
Genes (864): PACSIN2, ZNF467, HEMGN, AIFM2, DHRS9, COPS8, IDH1, SETDB1, CARHSP1, KAT5, ZPBP2, PRPF31, DCUN1D1, PDZD4, APOE, TP53, TEC, SLC35F6, TAL1, IL7R, YPEL4, PADI2, RFFL, SH3GL1, RPS6KA2, ORMDL3, CPT1A, GAA, B3GNT3, ZNFX1, POLR3E, HS6ST1, MLF1, CGRRF1, GCK, AFF3, FADS3, SLC45A3, VAMP5, BDH1, PPP2CB, CSF2RB, SLC22A15, ECI1, CYP2R1, ALG9, PSMB3, BNIP3L, FAF1, SLC8B1, ACP1, SLC31A2, MBOAT2, MAPKAPK3, KATNAL1, PTPN1, PLXNA2, OLFM1, AGXT, ITGAL, RAB11FIP1, CC2D1B, CD28, TBKBP1, RPS15, RPS19, UBTD2, VAT1L, AGTRAP, F7, CMSS1, LAMTOR1, SMAP2, C9orf40, NEK9, IL21R, FAM234B, SMOX, ARPC5, PELI1, DNMT3B, WDR75, IFRD2, SLC4A1AP, SHISA5, EPG5, INTS5, DCAF12, PI4K2A, BICRA, DOCK9, ZDHHC14, RAMP2, RPS27L, CCDC12, RNF122, KDM5C, CA5B, RRAS, CNOT10, ST3GAL4, STARD7, BMP6, RUFY2, UCP3, HSD11B1, KCNK6, ETV6, PRMT9, MAB21L4, TPCN2, GNAI2, AQP9, BAZ2A, TMEM63A, ALKBH5, RMND5B, MEGF8, SBNO2, AHCYL1, ACSL1, RAB7A, SKAP2, TRAPPC14, PEX11A, HS1BP3, FCF1, INPPL1, ORAI1, GRK2, CTIF, RND2, TFB1M, PDE9A, GAR1, MYBPC3, STK24, FAM219B, ASB13, SLC39A1, USP15, PXK, SLC25A44, RPL32, SERPINB8, HDAC6, PSEN1, C19orf38, CXCL10, GPT, SLAMF8, TRAF3IP3, DDHD1, FADD, TRIM10, OGDH, LFNG, GRN, ALOX5AP, TXNL4B, PIGB, DBNL, RAB32, PLAAT3, TMCC2, MYD88, BPNT1, HCRTR1, ULK1, NECAP2, MIEF1, RANGRF, HLA-DOA, TRIM21, IQCC, MXI1, CDIPT, MRPL14, ICA1, NDFIP1, ARHGEF2, ZDHHC7, ARL10, CSGALNACT1, MUC13, DYNLL2, RCC1L, KCNAB3, LAGE3, BIN3, ASAP2, LYST, TOX, MAD2L1BP, LGI4, GIPC2, CORO2A, MTMR14, NAAA, VPS13A, FRMD4B, VPS39, YBX3, GINS3, SLC36A1, RGS2, SOD2, PTGIR, VMP1, TMEM223, NR1H2, TMEM234, MUL1, SLC35E1, RRP1B, ITGAM, LRRC8A, COL7A1, PHKG2, USP40, TMEM220, NUMB, MMP25, NPL, PPP1R3B, PLPPR2, USP2, PIK3AP1, ORAI2, SIDT1, PIK3C2B, ADAP2, PCNX1, PBXIP1, RPS6KB1, LRR1, ERG, ZNF384, DNPH1, TIMM8B, TC2N, SEMA4D, MTNAP1, RBCK1, VAV2, PHF8, PRKAB1, ZNF263, PIP4K2A, COX7A2L, LGMN, GLO1, CD82, SIGLEC14, CSNK2A1, AP5S1, CYTH4, ATP9A, BCL2L15, TTPAL, POLR1F, MFSD12, CERS4, UNC119B, PELI2, FNBP1, C6orf89, TPD52, ECHDC1, JAML, NCKIPSD, ATP6V1D, NRG1, SBK1, C8orf58, NAGA, SLC25A17, NUCB1, MMP2, NAXE, C16orf96, SLC25A38, NFATC2IP, SGPP2, GABARAPL2, ARL6IP5, YIF1B, FBXO7, SYF2, PILRB, SLC11A1, DLGAP5, USP10, SPRYD3, MRPS9, DHRS11, VDR, DHRS1, WDR45B, VAT1, AMBRA1, ATG13, HYAL2, GMIP, PIK3R5, ZFP28, PRKAR1B, STRIP2, PKM, PPME1, DNAJB4, TSC1, RALGDS, MAP3K1, NUAK2, FES, SPSB2, TRUB2, LMTK2, KPNA3, POLR1C, RAB3D, CD274, KSR1, KDSR, NOCT, ACSL6, TNFRSF1B, DHX8, C10orf88, THYN1, IL2RG, XPO7, CDK11A, FAM20B, P4HA1, CHI3L1, DGCR8, XKR8, TTC13, CYB5D2, SRXN1, RANBP10, PDZD11, ATP6V0C, LCMT1, RMND5A, SCAMP4, TMEM255B, ACTR1A, NAP1L1, CTNND1, ZNF792, NCLN, SEMA4F, IL27RA, PLIN5, GTPBP2, PRCP, TRAF7, PIK3IP1, FLOT1, LARP4B, SCAF1, ITPKA, SLC37A2, ARHGAP27, LZTFL1, SLC4A1, TPST1, UTP25, PDE4D, RASGEF1B, PGAP3, RIPK1, TRIM27, TBC1D14, LCLAT1, CARD19, LRRC20, PPFIBP2, VWA1, MAPK3, SNX17, ADAT2, GSTA4, ALKBH7, TMEM170A, GET4, TMX4, TREM1, SLC22A7, PEBP1, ZNF268, FLVCR2, CMA1, HERPUD2, TRIM47, ELF4, ENDOG, NFKBIA, PTPRJ, PHRF1, RPL29, GPR155, CXXC5, HYOU1, B4GALT1, PPP1R14B, TMEM80, HOPX, SNRNP35, BACH2, EIF3G, ZC3H12D, OAF, GTPBP1, MIMS2, PNKD, ALDH4A1, RPL30, SGMS1, AMMECR1, GAB1, RETREG1, DVL3, XCR1, ICMT, RTF2, NPC1, MPV17L2, KDM8, PITHD1, WBP2, ELL3, FAM131B, CFAP97, IVD, LSS, SIPA1L1, LIX1, TLR4, LYPLA2, ZNF318, ARHGAP28, HACD2, TXNRD1, BCL2L12, CD84, CACNB3, MPP7, STARD3, KCNQ5, CLIC5, G6PC3, RNF167, HSPA4, DDX31, DDX3Y, REEP1, TCIRG1, FXN, NIT1, CIC, ENTPD1, ADGRE2, SLC15A2, TWF1, B3GALT4, DPY19L4, LDLRAD4, USP14, ZSWIM8, SCYL1, MLXIP, SNX11, PLXNC1, INTS11, JUNB, SLC39A9, ERLIN1, NUDT4, IARS1, HOMEZ, RAC1, TADA3, TMEM9, CDADC1, NUMBL, NEU1, IRF1, SLC16A3, NCOA7, ZCCHC7, KIF13B, TMBIM1, TARBP2, SIRPB1, ZNF385A, DAPP1, RNF139, ALAS1, ZBTB7A, ABRAXAS2, CRAT, GTF2I, RASA1, GALNT10, ATXN3, KLF1, TXNDC11, ST6GALNAC4, OSM, STX17, SCARB1, PRDM15, CYBC1, SLCO2B1, CPPED1, CMTM6, SLC39A7, TCP11L1, GYS1, ENDOD1, ATRN, SCD, LTBR, ETS1, GNB1L, RASAL1, GRAMD1A, CNDP2, LDAH, CCDC86, CHST10, ARHGAP15, SLC15A3, TMED9, P2RX7, RIN3, CDAN1, SLC28A2, FOSL1, RPRD1A, BAK1, KDM4B, RAB23, MLXIPL, IQSEC2, ATP6V0D1, DDX19A, TNFRSF17, SGCA, CAMK4, CTSS, NMT1, CBX1, DOCK5, DNAJB12, ITGB3, ACVRL1, DPM2, ASPHD2, HSD3B7, ZSWIM4, TSEN34, SLC27A4, MBOAT7, KLF16, NRF1, PITPNA, HIP1, ADGRG3, MS4A7, TMEM201, SESN2, PSTPIP2, NARF, BRF2, STARD5, BNIP3, SIPA1, PTPRE, AGPAT1, KIT, ZSWIM6, ZNF197, ADAR, RALB, SUSD6, RNF14, SOCS1, PSMA2, CMTR1, THUMPD3, DIXDC1, TPP1, CDKN2D, SPI1, GALNT17, PTPA, GALM, DAPL1, VPS9D1, RLIG1, CFLAR, MRS2, EGFL7, FKBP15, ADSL, GPSM3, RUNX3, KYNU, RASSF5, STK4, WIPF2, MRPL22, ACSL4, NIBAN2, PAX9, SLC67A2, SYNJ1, B4GALT5, VPS37B, RNF10, AIMP2, EEA1, CD68, CASP4, SCAMP5, NOL4L, TRAK2, GXYLT2, LUZP1, S100A11, KALRN, TXK, NDEL1, GABBR1, GDI1, TMEM106A, ARG2, ARID3A, STX12, TAX1BP3, SLC66A2, MINPP1, LGALSL, ACBD6, RELT, MAP2K2, CNTNAP1, MAGI3, TRAPPC12, WDR83OS, ASPN, AHI1, LAMTOR2, STOM, GSTZ1, LYSMD1, KHNYN, BLTP3B, PNRC2, SERPINF2, TNIP1, PEX19, PARP11, ANKRD22, RHOC, HYAL3, THEMIS2, LPAR2, MFN2, ARHGAP1, CDC42EP2, MR1, LAMP3, RNPEPL1, GGA2, MIB2, GCNT4, STK10, TIFA, USP19, CAPN3, CNOT3, RELA, PARP10, TBL1X, IGF2BP2, SLK, XKRX, TIMCC, PLEKHM1, ARID3B, ADAMTSL4, PTTG1IP, TREX1, MLLT11, TM9SF4, SLC16A12, CLEC2B, RAB11FIP4, EIF1AD, HS2ST1, DEDD2, TBCEL, SH3PXD2B, RBFA, ESRRA, MSL1, PLEK, AMT, RCL1, IQSEC1, ACO2, FKBP14, RPS11, PAX5, ESPN, SHFL, RNF216, MCF2L, TBC1D4, FYB1, TBC1D10B, DGUOK, LTBP3, KICS2, CMIP, FLVCR1, IL17D, VPS18, NT5DC2, DNAJA4, GCNT2, ZDHHC5, SUDS3, CSNK1G1, FOXO1, ZNF217, PJA1, THY1, BBLN, NCF4, F5, ATP5IF1, HVCN1, RHBDF2, WWP2, FAM171B, TMEM86B, TMBIM6, RFLNB, APH1A, LYN, PARP12, CILK1, TNFAIP6, RGS3, SLFN13, DCAF11, KAT2A, ERN1, ITPK1, GLYCTK, SMAD9, ACSL5, SERINC5, ASB12, STX4, ARAP1, RAPGEF1, DYNLL1, PSAP, SLC19A1, PSMA3, N4BP2, ALDH1L2, ELP1, IL15RA, HAGH, GATAD2A, MAPK1, RAP1GAP2, CNOT6L, DCUN1D4, RAB11FIP5, TFE3, TRAF5, LRP8, ATP6V1C1, SLC25A29, PDE4A, ABCD1, RPS5, RNF44, PPARD, LMAN2L, ECI2, ZMAT5, STAT5B, LRRC1, FAM13A, MAP3K2, IRGQ, FAM131A, CD83, ACTR3B, STK38, UBR4, ROGDI, KLHDC8B, OAZ1, MS4A1, PAFAH2, SPPL3, RALA, PARP3, MAFF, RPS19BP1, FLYWCH1, RHEX, CAMKK2, LCN2, ENHO, WDR45, TRIM26, ALDH2, CCR7, WFDC1, TLR6, ITPR2, TM2D2, SYS1, ARHGAP6, AFTPH, PHYKPL, C5AR1, SPHK1, MRAS, SPTB, MPND, RP2, COQ8B, NFKBIE, IGF2R, SGPL1, KL, DBP, LSM11, TFEB, MANBAL, METAP1D, ERMARD, FOXP1, LRFN2, TMEM131L, GNG2, STIM2, GIGYF2, LONP2, STARD8

Column: srep12620-s2.xlsx-Supplementary_Table_S7-gene_symbol
Caption: Supplementary tables
Genes (249): CNTNAP1, TRAF5, CACNB3, TNFRSF1B, ENDOG, NECAP2, RAC1, HLA-DOA, IGF2BP2, FAF1, STX4, IL27RA, PSMA3, F7, OSM, RAMP2, RIN3, BNIP3L, FLVCR1, APOE, RGS2, SOD2, SHISA5, RNF216, SLK, DYNLL1, STK38, NRF1, CTSS, TAX1BP3, SLC15A2, ITPR2, BAK1, SMAD9, TOX, HDAC6, RPS6KA2, SBNO2, COL7A1, CD68, TAL1, PRKAR1B, AIMP2, NR1H2, KALRN, ELP1, CDKN2D, GATAD2A, PPARD, PDE9A, RPS6KB1, PTPRE, DYNLL2, HIP1, CSF2RB, MYBPC3, GRK2, FKBP14, LGMN, CXCL10, SGPL1, NMT1, SH3GL1, IL17D, JUNB, TLR4, LRRC8A, DAPL1, TP53, BIN3, STAT5B, GRN, LTBP3, ARHGEF2, AGPAT1, MAPK1, PPP2CB, FADD, PIK3R5, P2RX7, INPPL1, SOCS1, JAML, RELT, CD84, NDFIP1, PSMB3, AIFM2, XCR1, ITGAM, FYB1, CILK1, RPS27L, RALB, MYD88, ARHGAP27, SH3PXD2B, ADGRE2, LRP8, DGCR8, KAT5, SEMA4D, TNFRSF17, ASPN, STK4, SKAP2, ITGB3, RAB7A, FOSL1, KLF1, CD28, F5, XKR8, TREM1, SLC11A1, DEDD2, FKBP15, PAFAH2, MS4A1, MR1, RAB3D, CTNND1, LYN, MLLT11, PEX11A, DOCK5, IL15RA, ITGAL, NFKBIE, PTPN1, IL21R, CYTH4, ALDH2, GCNT2, B4GALT1, MLXIPL, MCF2L, PSEN1, RASA1, GLO1, CDK11A, FNBP1, TNFAIP6, TPD52, APH1A, DOCK9, GNAI2, SPHK1, BMP6, STK24, YBX3, MUL1, CCR7, NRG1, CMA1, TMBIM6, MLF1, RALA, IFRD2, BCL2L12, CFLAR, FCF1, FOXO1, RBCK1, PTPA, PTGIR, THYN1, TLR6, NPC1, IL2RG, LTBR, CD274, RIPK1, CMTM6, PRKAB1, KIF13B, PTPRJ, USP14, SLC4A1, MAPK3, ERN1, RHOC, NUAK2, MAGI3, PLXNC1, ACSL4, MAP3K1, ICA1, NUMBL, PLEK, KAT2A, ORAI1, PBXIP1, VDR, ACVRL1, RELA, TCIRG1, SCARB1, CHST10, KIT, NFATC2IP, SGMS1, FLVCR2, BNIP3, SERPINF2, PSAP, PACSIN2, SEMA4F, FXN, TNIP1, SLFN13, SIPA1, XKRX, ADAR, ADAT2, RFFL, IRGQ, SNX17, CASP4, KYNU, CD83, BCL2L15, TEC, PITHD1, GNG2, RUNX3, PELI1, SCAMP5, WWP2, RASSF5, ELF4, IGF2R, IL7R, ADAMTSL4, CD82, ENTPD1, SPI1, FOXP1, RAB11FIP4, VAV2, LYST, TRAF7, DBNL, LCN2, SYNJ1, THY1, TARBP2, ETS1, PSMA2
